Gene lists read by software from the paper's tables and supplementary files (Rummagene). Names were converted to human gene symbols, whatever the organism studied; row order is not kept.

Genes (6): BMP4 DKK1 ESR1 MOCS1 SNCG SOX11
Column: v1.xml-Table_2-Cell_lines

Paper: PMC4522155
